Paper: PMC4463684
Gene lists read by software from the paper's tables and supplementary files (Rummagene). Names were converted to human gene symbols, whatever the organism studied; row order is not kept.

Column: ijms-16-10934.pdf-0-Unnamed_0
Genes (14): CDH5, GTF3A, HMBS, LPL, MAP2, MBP, NANOG, NEFM, NES, NGF, POU5F1, RUNX2, SOX2, SPARC
